Source: Rummagene, which extracts columns of genes from supplementary tables. Genes are given as human symbols even where the study used another organism, and not in the table's order.

Genes (328): ABCB1, ABCC1, ABCG2, ABL1, ACHE, ACVR1, ADA, ADAM17, ADAMTS4, ADCY5, ADH1C, ADORA1, ADORA2A, ADORA2B, ADORA3, ADRA1A, ADRA2A, ADRB1, ADRB2, AGTR1, AKR1A1, AKR1C2, AKT1, AKT2, AKT3, ALB, ALDH2, ALK, ALOX12, ALOX5, ANXA5, APEX1, APOH, APP, AR, ARG1, AURKB, BACE1, BCHE, BCL2, BCL2L1, BECN1, BMP1, BRAF, C3, CA1, CA2, CA4, CAPN1, CASP3, CASP8, CASP9, CASR, CAV3, CCKBR, CCL2, CCR3, CCR5, CCR7, CD36, CD38, CDK4, CDX2, CES1, CFTR, CHEK1, CHRM1, CHRM2, CHRM3, CHRNA7, CMA1, CNR1, CNR2, COX4I1, COX5A, COX6B1, COX7B, COX8A, CPT1A, CPT2, CSNK2A1, CTSD, CTSK, CTSL, CXCR1, CYP17A1, CYP19A1, CYP1A1, CYP1A2, CYP1B1, CYP2C19, CYP2C9, CYP3A4, DHFR, DHODH, DNM1, DPP4, DRD1, DRD2, DRD4, DRD5, ECE1, EDNRA, EGFR, ELANE, EP300, EPHX2, ERCC5, ESR1, ESR2, F12, F2, F3, FAAH, FABP4, FABP6, FADS1, FEN1, FGF1, FGF2, FGFR1, FLT1, FLT3, FOS, FOXP3, FUCA1, FYN, G6PD, GAA, GAPDH, GATA1, GBA1, GC, GCK, GLA, GLB1, GLI2, GLP1R, GNRHR, GPR35, GRB2, GRM5, GSK3B, GUSB, HDAC2, HDAC4, HDAC8, HDAC9, HEXA, HEXB, HMGB1, HMOX1, HNF4A, HRAS, HRH1, HSP90AA1, HSP90AB1, HSPA5, HSPA8, HTR1A, HTR2A, HTR2C, IGF1R, IKBKB, IL13, IL17A, IL2, IL5, INSR, ITGAL, ITGAV, JAK3, JUN, KCNH2, KDM4C, KDR, KIF11, KIT, KLK1, LGALS3, LIPC, LRP2, LTB4R, MAN2B1, MAOA, MAOB, MAP2K7, MAPK1, MAPK14, MAPK3, MAPK8, MAPT, MCL1, MDM2, MET, MGAM, MIF, MME, MMP1, MMP13, MMP14, MMP2, MMP3, MMP8, MMP9, MPL, MPO, MTOR, MYC, MYLK, NFKB1, NOS2, NOX1, NR1H4, NR1I2, NR3C1, NTRK1, NTRK2, ODC1, OGA, OPRD1, OPRK1, OPRL1, OPRM1, PARP1, PDE4A, PDE4B, PDE4D, PDE5A, PDGFRA, PDGFRB, PDPK1, PGF, PIK3CA, PIK3CB, PIK3CD, PIK3CG, PKM, PLA2G10, PLA2G1B, PLA2G2A, PLA2G4A, PLAU, PLG, PON1, PON2, PPARA, PPARG, PPP2CA, PREP, PRKCA, PRKCB, PRKG1, PRL, PTGDR, PTGER3, PTGER4, PTGS1, PTGS2, PTK2, PTPN1, PTPN11, PTPN6, PYGM, RAF1, RELA, REN, RET, ROCK1, ROCK2, RORA, RPS6KA1, RPS6KB1, S1PR3, SCARB1, SELE, SELL, SERPINE1, SGK1, SHBG, SI, SIGMAR1, SIRT1, SLC10A2, SLC18A3, SLC1A2, SLC22A6, SLC6A2, SLC6A4, SLCO1B1, SMAD2, SNCA, SOAT1, SPHK1, SRC, SRD5A1, STAR, STAT1, STAT6, SYK, TACR2, TACR3, TERT, TGFBR1, TGM2, TLR2, TLR4, TLR9, TNF, TNFRSF10B, TNFSF11, TOP1, TP53, TRPM8, TRPV1, TTR, TUBB1, TYMS, TYR, UGCG, UGT1A1, UGT1A7, UGT1A9, VCP, VEGFA, VKORC1, XDH, YWHAG
Column: Table4.xlsx-Sheet1-name; Table4.xlsx-Sheet1-shared_name; Table3.xlsx-Sheet1-potential_overlapping_targets_between_QFLT_and_ALI_ARDS
Caption: Click here for additional data file

Genes (2438): A2M, AAR2, AARS1, ABAT, ABCA1, ABCA12, ABCA3, ABCA7, ABCB1, ABCB11, ABCB4, ABCB7, ABCC1, ABCC2, ABCC3, ABCC6, ABCC8, ABCC9, ABCG1, ABCG2, ABCG5, ABL1, ABRA, ABT1, ACAD8, ACAD9, ACADM, ACADS, ACADSB, ACADVL, ACAN, ACE, ACE2, ACER3, ACHE, ACIN1, ACKR1, ACO2, ACOX1, ACOX2, ACP1, ACP5, ACTA1, ACTA2, ACTB, ACTC1, ACTN2, ACTN3, ACVR1, ADA, ADA2, ADAM10, ADAM17, ADAMTS13, ADAMTS2, ADAMTS4, ADAMTSL1, ADAR, ADAT3, ADCY10, ADCY5, ADCY6, ADCY9, ADCYAP1, ADCYAP1R1, ADGRG1, ADH1B, ADH1C, ADIPOQ, ADM, ADNP, ADORA1, ADORA2A, ADORA2B, ADORA3, ADRA1A, ADRA2A, ADRB1, ADRB2, ADSL, AFF2, AFP, AGA, AGER, AGO2, AGPAT2, AGRN, AGT, AGTR1, AGTR2, AHI1, AHSG, AHSP, AIF1, AIFM1, AIMP1, AIMP2, AIRE, AKR1A1, AKR1C2, AKT1, AKT2, AKT3, ALAD, ALB, ALDH18A1, ALDH1A2, ALDH2, ALDH7A1, ALDH9A1, ALDOB, ALG8, ALK, ALMS1, ALOX12, ALOX12B, ALOX5, ALPL, ALPP, ALX3, AMPD1, AMPH, ANG, ANGPT1, ANGPT2, ANK3, ANKH, ANKRD1, ANKRD12, ANKRD26, ANKRD50, ANKS6, ANO1, ANO3, ANPEP, ANTXR1, ANXA1, ANXA2, ANXA5, AOPEP, AP1S2, AP2M1, AP3B2, APC, APEX1, APLN, APOA1, APOC2, APOD, APOE, APOH, APP, APRT, APTX, AQP1, AQP2, AQP4, AQP5, AR, AREL1, ARG1, ARHGDIA, ARHGEF10, ARHGEF4, ARID1A, ARL6IP1, ARSA, ARSB, ARSG, ARSH, ASAH1, ASAH2, ASIC1, ASIC2, ASL, ASPH, ASPRV1, ATAD1, ATF3, ATF6, ATG16L1, ATP12A, ATP13A2, ATP1A2, ATP1A3, ATP1B1, ATP1B2, ATP2A1, ATP2A2, ATP2B4, ATP2C1, ATP4A, ATP5F1E, ATP6V0A2, ATP6V1A, ATP7A, ATP8B1, ATPAF2, ATR, ATRIP, ATRX, ATXN2, AURKB, AUTS2, AVP, AVPR1B, AZU1, B2M, B4GALNT2, B4GALT1, B4GALT7, B9D1, B9D2, BACE1, BAHD1, BAK1, BAMBI, BAP1, BAX, BAZ1B, BBS1, BBS2, BBS9, BCHE, BCL10, BCL2, BCL2A1, BCL2L1, BCL2L13, BCL3, BCL6, BCOR, BCR, BCS1L, BDKRB2, BDNF, BECN1, BGLAP, BGN, BID, BIN1, BIRC5, BLZF1, BMAL1, BMP1, BMP2, BMP4, BMP6, BMP7, BMPR2, BNIP3L, BOLA3, BPI, BPIFA1, BRAF, BRAT1, BRCA1, BRCA2, BSCL2, BSG, BSND, BTD, BTLA, C1D, C1QBP, C1R, C1S, C3, C3AR1, C4A, C4B, C5, C5AR1, C7, CA1, CA2, CA4, CABIN1, CACNA1A, CACNA1B, CACNA1C, CACNA1H, CACNB1, CACNB4, CADM1, CALB2, CALCA, CALR, CAMP, CANT1, CANX, CAPN1, CAPN3, CARD9, CARM1, CASK, CASP1, CASP12, CASP14, CASP2, CASP3, CASP4, CASP8, CASP9, CASQ2, CASR, CAT, CAV1, CAV3, CAVIN1, CBS, CC2D1A, CC2D2A, CCDC78, CCK, CCKAR, CCKBR, CCL1, CCL11, CCL13, CCL17, CCL18, CCL2, CCL20, CCL22, CCL26, CCL27, CCL3, CCL4, CCL5, CCL7, CCL8, CCM2, CCN1, CCN2, CCND1, CCR1, CCR2, CCR3, CCR5, CCR6, CCR7, CCS, CCT3, CD14, CD163, CD177, CD19, CD2, CD209, CD247, CD27, CD274, CD28, CD2AP, CD33, CD34, CD36, CD38, CD3D, CD4, CD40, CD40LG, CD44, CD47, CD5, CD55, CD59, CD68, CD69, CD79A, CD80, CD81, CD83, CD86, CD8A, CDC25C, CDC42, CDC45, CDC6, CDH1, CDH15, CDH2, CDH23, CDH3, CDH5, CDK20, CDK4, CDKN1A, CDKN1B, CDKN1C, CDKN2A, CDKN3, CDT1, CDX2, CEACAM5, CEBPB, CEBPD, CEL, CELF1, CEP152, CEP290, CERS1, CERS3, CES1, CFAP410, CFH, CFI, CFL1, CFP, CFTR, CGB3, CHAT, CHCHD2, CHD2, CHD6, CHD7, CHD8, CHD9, CHEK1, CHGA, CHKA, CHKB, CHN1, CHPT1, CHRD, CHRM1, CHRM2, CHRM3, CHRNA1, CHRNA7, CHRNA9, CHRNE, CHST3, CIITA, CISH, CKB, CKM, CKMT2, CLCF1, CLCN2, CLCN5, CLCN7, CLDN3, CLDN4, CLDN6, CLEC12A, CLEC3B, CLEC4A, CLEC7A, CLIP1, CLN3, CLN6, CLTC, CLTRN, CLU, CMA1, CNBP, CNKSR2, CNR1, CNR2, CNTNAP1, CNTNAP2, COG7, COL11A1, COL11A2, COL17A1, COL18A1, COL1A1, COL1A2, COL2A1, COL3A1, COL5A1, COL5A2, COL6A1, COL6A2, COL6A3, COL7A1, COL9A1, COL9A2, COL9A3, COLQ, COMT, COPA, COQ2, COQ3, COQ5, COQ7, COQ8B, COQ9, COX10, COX15, COX20, COX4I1, COX4I2, COX5A, COX6B1, COX7B, COX8A, CP, CPOX, CPS1, CPT1A, CPT1B, CPT1C, CPT2, CR1, CR2, CRAT, CRBN, CREB1, CREB3L1, CREBBP, CRH, CRHR1, CRHR2, CRIPT, CRK, CRKL, CRLF1, CRLF2, CRP, CRYAA, CRYAB, CS, CSAD, CSF1, CSF1R, CSF2, CSF2RA, CSF2RB, CSF3, CSF3R, CSNK1D, CSNK2A1, CSRP1, CST3, CSTB, CTCF, CTDP1, CTLA4, CTNNB1, CTNND1, CTRL, CTSA, CTSC, CTSD, CTSE, CTSG, CTSH, CTSK, CTSL, CTSS, CTTN, CUL1, CX3CR1, CXADR, CXCL1, CXCL10, CXCL11, CXCL12, CXCL2, CXCL5, CXCL6, CXCL8, CXCL9, CXCR1, CXCR2, CXCR3, CXCR4, CYBA, CYBB, CYCS, CYFIP2, CYP17A1, CYP19A1, CYP1A1, CYP1A2, CYP1B1, CYP2B6, CYP2C19, CYP2C9, CYP2D6, CYP2E1, CYP3A4, CYP4F22, CYP7A1, CYP7B1, DAB2, DACT3, DAD1, DAG1, DARS2, DBH, DCAF8, DCN, DCTN1, DCX, DDC, DDIT3, DDIT4, DDX1, DDX39B, DDX3X, DDX5, DEFA1, DEFB1, DEFB103B, DEFB4A, DEPTOR, DERL2, DES, DGUOK, DHCR7, DHDDS, DHFR, DHODH, DHPS, DICER1, DKC1, DKK1, DLD, DLG1, DLG4, DLL1, DLST, DMBT1, DMD, DMTN, DNAAF1, DNAAF5, DNAH8, DNAI1, DNAJB1, DNAL1, DNASE1, DNM1, DNM1L, DNM2, DNMT1, DNMT3A, DNTT, DOCK8, DOK7, DPAGT1, DPP4, DPP6, DPYSL5, DRD1, DRD2, DRD4, DRD5, DSP, DSPP, DST, DUSP1, DYNC1H1, DYNC1I2, DYNLL1, DYSF, EBF3, ECE1, ECHS1, ECM1, EDN1, EDNRA, EDNRB, EEF2K, EFEMP2, EFNB2, EFS, EFTUD2, EGF, EGFR, EGLN1, EGR2, EHMT1, EIF2AK3, EIF2B5, EIF2S3, EIF3G, EIF4E, EIF4EBP1, EIF4G1, EIF6, ELANE, ELAVL1, ELAVL4, ELMO1, ELMOD2, ELN, EMD, EMP2, ENG, ENGASE, ENO1, ENO2, ENPP1, ENPP2, ENPP6, ENTPD1, EOMES, EP300, EPAS1, EPHA4, EPHX1, EPHX2, EPO, EPOR, EPRS1, EPX, ERBB2, ERBB3, ERBB4, ERCC4, ERCC5, ERCC6, ERCC8, ERF, ESM1, ESR1, ESR2, ETFA, ETFB, ETFDH, ETV5, ETV6, EVC, EYA1, EZH2, EZR, F10, F12, F2, F2R, F2RL1, F2RL2, F3, F5, F8, FAAH, FABP4, FABP6, FADS1, FAM20C, FANCA, FANCB, FANCC, FANCD2, FANCG, FANCL, FAS, FASLG, FASN, FAT1, FBLN5, FBN1, FBP1, FBP2, FBXO3, FBXW7, FCER2, FCGR1A, FCGR2A, FCGR2B, FCGR3A, FEN1, FGA, FGD4, FGF1, FGF10, FGF2, FGF23, FGF7, FGF8, FGF9, FGFR1, FGFR2, FGFR3, FGFR4, FGR, FH, FHL1, FHL5, FIP1L1, FKBP10, FKBP1B, FKBP4, FKBP5, FKRP, FKTN, FLAD1, FLG, FLII, FLNA, FLNB, FLNC, FLT1, FLT3, FMN1, FMN2, FMO3, FMOD, FMR1, FN1, FNDC5, FOLR1, FOS, FOSB, FOSL1, FOXC2, FOXL2, FOXM1, FOXO1, FOXO3, FOXP2, FOXP3, FPR1, FST, FTH1, FTL, FTO, FUCA1, FURIN, FUS, FUT9, FXN, FXYD1, FYN, G6PC1, G6PC3, G6PD, GAA, GABARAP, GABBR1, GABBR2, GABPA, GABRA1, GABRA5, GABRA6, GABRB2, GABRB3, GABRD, GABRG2, GAD1, GAD2, GAL, GALNS, GALNT3, GAMT, GAN, GAPDH, GAR1, GARS1, GAS1, GAST, GATA1, GATA2, GATA4, GATA6, GATAD2B, GBA1, GBE1, GC, GCG, GCH1, GCK, GCLC, GDAP1, GDF5, GDNF, GEMIN4, GFAP, GFPT1, GGA2, GGA3, GGCX, GGT1, GH1, GHRH, GHRL, GIGYF2, GJA1, GJA5, GJB1, GJB2, GJB6, GJC2, GLA, GLB1, GLDC, GLI2, GLI3, GLP1R, GLRA3, GLRB, GLRX, GLRX5, GLS, GLS2, GLUL, GM2A, GMNN, GNAI2, GNAI3, GNAS, GNB1, GNB3, GNG2, GNLY, GNPTAB, GNRH1, GNRHR, GOT1, GOT2, GP1BA, GP6, GPBAR1, GPC1, GPC3, GPD1, GPHN, GPR32, GPR35, GPT, GPX1, GPX4, GRB2, GRIA1, GRIA2, GRIK2, GRIN2A, GRIN2B, GRM5, GRN, GSDMD, GSK3B, GSN, GSR, GSS, GSTA1, GSTA2, GSTA3, GSTA4, GSTM1, GSTM3, GSTO1, GSTO2, GSTP1, GSTT1, GSTZ1, GTF2I, GTF2IRD1, GUCY2C, GUSB, GYPA, GYPC, GYS1, GZMA, GZMB, H1-4, H2AC18, H2AC7, H2AX, H4C1, H4C11, H4C12, H4C13, H4C14, H4C15, H4C2, H4C3, H4C5, H4C6, H4C8, H4C9, H6PD, HABP2, HADH, HADHA, HADHB, HAMP, HAO1, HAS1, HAVCR2, HAX1, HBA1, HBA2, HBB, HBE1, HBG2, HCCS, HCK, HCN1, HCN4, HCRT, HCRTR1, HDAC2, HDAC4, HDAC8, HDAC9, HDC, HECTD2, HELLS, HES7, HEXA, HEXB, HFE, HGF, HGS, HIF1A, HLA-A, HLA-B, HLA-C, HLA-DPB1, HLA-DQA1, HLA-DQB1, HLA-DRB1, HLA-E, HLA-G, HLCS, HMBS, HMGA2, HMGB1, HMGCL, HMOX1, HMOX2, HNF1A, HNF4A, HNMT, HNRNPA1, HNRNPC, HNRNPH2, HOXA1, HP, HP1BP3, HPX, HRAS, HRH1, HRH2, HSD11B2, HSD17B10, HSP90AA1, HSP90AB1, HSPA12B, HSPA14, HSPA1A, HSPA1B, HSPA1L, HSPA4, HSPA5, HSPA6, HSPA8, HSPA9, HSPB1, HSPD1, HSPG2, HSPH1, HTR1A, HTR1B, HTR1D, HTR2A, HTR2B, HTR2C, HTR3A, HTR4, HTRA2, HTT, HUWE1, HYAL1, HYAL2, HYDIN, IARS2, IBSP, ICAM1, ICAM2, ICAM3, ICOSLG, IDE, IDH1, IDH2, IDH3A, IDO1, IDS, IFIH1, IFITM3, IFNA1, IFNA2, IFNAR1, IFNB1, IFNG, IFNGR1, IFNGR2, IFT122, IFT140, IFT172, IFT20, IFT80, IFT81, IFT88, IGF1, IGF1R, IGF2, IGF2R, IGFBP1, IGFBP3, IGHMBP2, IHH, IKBKB, IKBKG, IKZF1, IL10, IL10RA, IL10RB, IL11, IL12A, IL12B, IL12RB1, IL13, IL15, IL17A, IL17F, IL18, IL18R1, IL18RAP, IL1A, IL1B, IL1R1, IL1R2, IL1RAP, IL1RN, IL2, IL22, IL22RA2, IL27, IL2RA, IL2RB, IL3, IL33, IL36G, IL3RA, IL4, IL4R, IL5, IL6, IL6R, IL6ST, IL7, IL7R, IL9, ILK, IMMT, INA, INHA, INHBA, INPPL1, INS, INSR, INVS, IQGAP1, IRAK1, IRAK3, IREB2, IRF1, IRF3, IRF6, IRF7, IRF8, IRS1, ISG15, ITGA3, ITGA4, ITGA9, ITGAE, ITGAL, ITGAM, ITGAV, ITGAX, ITGB2, ITGB3, ITLN1, ITSN1, IVD, IVNS1ABP, JAG1, JAK2, JAK3, JMJD1C, JMJD6, JPH3, JRK, JUN, JUNB, JUP, KANK1, KCNA1, KCNA2, KCNA4, KCNA5, KCNAB1, KCNAB2, KCNB1, KCND2, KCND3, KCNE1, KCNH2, KCNJ1, KCNJ10, KCNJ11, KCNJ12, KCNJ5, KCNJ8, KCNK2, KCNQ1, KCNQ2, KCTD17, KDM4C, KDM5B, KDM5C, KDR, KEAP1, KHDRBS1, KHSRP, KIDINS220, KIF11, KIF1A, KIF1B, KIF3A, KIT, KITLG, KL, KLF2, KLF5, KLK1, KLK3, KLKB1, KLRG1, KLRK1, KMT2A, KMT5A, KNG1, KNL1, KPNA2, KPNB1, KRAS, KRIT1, KRT1, KRT10, KRT13, KRT14, KRT16, KRT17, KRT18, KRT19, KRT2, KRT4, KRT5, KRT6A, KRT6B, KRT7, KRT8, KRT86, KRT9, KYNU, LACTB, LAMA1, LAMA2, LAMA3, LAMA4, LAMB1, LAMB2, LAMB3, LAMC2, LAMP1, LAMP2, LARP6, LATS2, LBP, LBR, LCN1, LCN2, LDB3, LEP, LEPR, LFNG, LGALS3, LGALS4, LGALS7, LIF, LIFR, LIMK1, LIPA, LIPC, LIPF, LITAF, LMNA, LMOD3, LONP1, LORICRIN, LOX, LPA, LPL, LPO, LPP, LRBA, LRP1, LRP2, LRP4, LRP5, LRP8, LRRC56, LRRK2, LSG1, LTA, LTB, LTB4R, LTBP2, LTBP3, LTBP4, LTF, LUC7L2, LY86, LY96, LYN, LYVE1, LYZ, MADD, MAG, MAN1B1, MAN2B1, MAOA, MAOB, MAP1B, MAP1LC3B, MAP2K3, MAP2K7, MAP3K1, MAP3K5, MAP4K4, MAPK1, MAPK11, MAPK14, MAPK3, MAPK8, MAPKAPK2, MAPT, MARS1, MARVELD3, MASP1, MASP2, MATN1, MATR3, MAX, MB, MBL2, MBNL1, MBP, MBTPS2, MC2R, MC4R, MCCC1, MCEE, MCF2, MCL1, MCM2, MCM4, MCM5, MCOLN1, MDH2, MDM2, MECP2, MED12, MED23, MEGF10, MEIS1, MEOX1, MESP2, MET, METTL23, MFN1, MFN2, MGAM, MGAT2, MGME1, MGP, MIA2, MICB, MIF, MKKS, MKS1, MLH1, MLST8, MLXIPL, MLYCD, MMAB, MMACHC, MMADHC, MMD, MME, MMP1, MMP13, MMP14, MMP2, MMP28, MMP3, MMP8, MMP9, MMUT, MOG, MORC2, MPC1, MPL, MPO, MPP2, MPV17, MPZ, MRAP, MRC1, MROH7, MRPL36, MRPS26, MSH2, MSLN, MSN, MSRA, MST1R, MSTN, MSX1, MSX2, MT2A, MTAP, MTHFD2, MTHFR, MTM1, MTMR2, MTMR3, MTMR6, MTNR1A, MTOR, MTR, MTRR, MUC1, MUC16, MUC2, MUC4, MUC5AC, MUC5B, MUC6, MVK, MX1, MYBPC3, MYC, MYCN, MYD88, MYF6, MYH11, MYH6, MYH7, MYH8, MYL1, MYL2, MYLK, MYLK2, MYO18B, MYOG, MYPN, NAA50, NAB2, NABP1, NAGLU, NAIP, NALCN, NAMPT, NARS2, NAT9, NAV1, NCOA2, NCR3, NDN, NDRG1, NDST1, NDUFA1, NDUFA11, NDUFA12, NDUFA13, NDUFA2, NDUFA5, NDUFA6, NDUFA8, NDUFA9, NDUFAF1, NDUFAF2, NDUFAF3, NDUFAF4, NDUFAF5, NDUFAF6, NDUFAF8, NDUFB10, NDUFB11, NDUFB3, NDUFB6, NDUFB8, NDUFB9, NDUFC2, NDUFS1, NDUFS2, NDUFS3, NDUFS4, NDUFS5, NDUFS6, NDUFS7, NDUFS8, NDUFV1, NDUFV2, NEB, NECAP1, NECTIN1, NEDD4, NEDD9, NEFH, NEFL, NEK8, NEK9, NELL1, NES, NEU1, NEUROG1, NEXN, NF1, NF2, NFE2L2, NFIX, NFKB1, NFKBIA, NFKBIB, NFKBIL1, NGF, NGFR, NHERF1, NHERF2, NHLRC1, NHP2, NHS, NIPBL, NKX2-1, NKX2-5, NLGN1, NLRC4, NLRP12, NLRP3, NMD3, NNMT, NOD2, NOG, NOLC1, NOP10, NOS1, NOS2, NOS3, NOTCH1, NOTCH2, NOTCH3, NOX1, NPC1, NPC2, NPHP3, NPHP4, NPHS1, NPHS2, NPL, NPPA, NPPB, NPPC, NPR1, NPR2, NPR3, NPS, NPSR1, NPTX2, NPY, NPY1R, NR0B2, NR1H2, NR1H4, NR1I2, NR1I3, NR2C2, NR2F2, NR3C1, NR3C2, NR4A1, NR5A1, NRAS, NRG1, NRP1, NRXN1, NRXN2, NRXN3, NSF, NSL1, NSMCE4A, NSUN2, NT5E, NTF3, NTRK1, NTRK2, NTRK3, NUCLEOLIN, OBSCN, OCLN, ODC1, OFD1, OGA, OGDH, OGT, OLIG2, OPA3, OPRD1, OPRK1, OPRL1, OPRM1, OPTN, ORAI1, ORC1, ORC4, ORC6, OTC, OXT, OXTR, P2RX7, P2RY11, P2RY2, P3H2, P4HB, PAFAH1B1, PAH, PAK1, PAK3, PAPOLG, PAPPA, PAPSS2, PARK7, PARP1, PARS2, PAX7, PAX8, PC, PCCA, PCCB, PCDH19, PCDH8, PCNT, PCSK5, PCSK6, PDCD1, PDCD10, PDE2A, PDE4A, PDE4B, PDE4D, PDE5A, PDGFA, PDGFB, PDGFRA, PDGFRB, PDHA1, PDHX, PDP1, PDPK1, PDPN, PDSS1, PDSS2, PDXK, PDYN, PECAM1, PENK, PEPD, PER2, PES1, PET117, PF4, PFN1, PGF, PGPEP1, PGR, PHEX, PHOX2B, PI3, PIAS1, PICALM, PIGN, PIK3C2A, PIK3C2B, PIK3C3, PIK3CA, PIK3CB, PIK3CD, PIK3CG, PIKFYVE, PINK1, PIP5K1C, PITX2, PKD1, PKD2, PKLR, PKM, PKP1, PLA2G10, PLA2G1B, PLA2G2A, PLA2G4A, PLA2G6, PLA2G7, PLAGL1, PLAT, PLAU, PLAUR, PLCB1, PLCB4, PLCE1, PLCG1, PLEC, PLEK, PLG, PLIN1, PLOD1, PLOD2, PLP1, PLTP, PLXNA2, PML, PMM1, PMP2, PMP22, PMS2, PNKD, PNLIP, PNN, PNOC, PNPT1, PODXL, POGZ, POLG, POLG2, POMC, POMT2, PON1, PON2, PON3, POR, POU3F1, PPAN, PPARA, PPARG, PPARGC1A, PPBP, PPIB, PPIG, PPM1D, PPP1R12A, PPP2CA, PPP3CA, PRDM16, PRDX1, PRDX2, PRDX3, PRDX4, PRDX5, PRDX6, PREP, PRF1, PRKAA1, PRKAA2, PRKAR1A, PRKCA, PRKCB, PRKCSH, PRKD2, PRKG1, PRKN, PRL, PRNP, PROC, PROCR, PRODH, PROK2, PROX1, PRPF8, PRPH, PRPS1, PRPS1L1, PRR5, PRRT2, PRRX1, PRSS1, PRSS2, PRSS8, PRTN3, PRX, PSAP, PSEN1, PSEN2, PSMA1, PSMA2, PSMA6, PSMA7, PSMB1, PSMB4, PSMB5, PSMB8, PSMB9, PSMC2, PSMC4, PSMC6, PSMD12, PSMD14, PSMD2, PSMD4, PSMD5, PSORS1C1, PSPH, PTBP1, PTCH1, PTEN, PTGDR, PTGER3, PTGER4, PTGS1, PTGS2, PTH, PTH1R, PTHLH, PTK2, PTK2B, PTK7, PTMA, PTPMT1, PTPN1, PTPN11, PTPN12, PTPN6, PTPRC, PTPRD, PTPRU, PTX3, PUF60, PVALB, PVR, PXN, PYGM, QPRT, RAB26, RAB35, RAB3GAP1, RAB7A, RAB7B, RAC1, RAD21, RAD51, RAE1, RAF1, RAG1, RAG2, RAN, RAP1A, RAP1B, RAPGEF3, RARB, RASGRP2, RBFOX3, RBP1, RBP4, RBX1, RDX, REG3A, REL, RELA, RELB, RELN, REN, RET, REV3L, RFC2, RFK, RGS2, RHD, RHEB, RHNO1, RHOA, RHOB, RHOBTB2, RHOD, RICTOR, RIGI, RILP, RIN2, RIPK2, RIPK3, RNASE3, RNF13, RNF168, RNF216, RNF220, ROBO4, ROCK1, ROCK2, RORA, RORC, RPA1, RPGR, RPL11, RPL35, RPL5, RPL6, RPL7A, RPS14, RPS19, RPS20, RPS24, RPS26, RPS27A, RPS3A, RPS6, RPS6KA1, RPS6KB1, RPTOR, RRM2B, RTN4, RUNX1, RUNX2, RUNX3, RXRB, RYR1, RYR2, S100A10, S100A12, S100A4, S100A8, S100A9, S100B, S1PR3, SAA1, SAA2, SACM1L, SAMD9, SARS1, SAT1, SCARB1, SCARB2, SCGB1A1, SCGB3A2, SCN11A, SCN1A, SCN1B, SCN2A, SCN3A, SCN3B, SCN4A, SCN5A, SCN8A, SCNN1A, SCNN1B, SCNN1G, SCRIB, SCT, SDC1, SDCBP, SDHA, SDHAF1, SDHAF2, SDHB, SDHC, SDHD, SELE, SELENON, SELENOP, SELL, SELP, SEMA3E, SEPTIN4, SEPTIN9, SERPINA1, SERPINA12, SERPINA3, SERPINA4, SERPINA7, SERPINB1, SERPINB2, SERPINC1, SERPINE1, SERPINE2, SERPINF1, SERPINF2, SERPING1, SERPINH1, SETBP1, SETD2, SETD5, SETX, SFTPA1, SFTPA2, SFTPB, SFTPC, SFTPD, SGCD, SGK1, SH2B3, SH2D1A, SH3TC2, SHBG, SHC1, SHH, SI, SIGIRR, SIGMAR1, SIK1, SIM1, SIN3A, SIRT1, SIRT2, SIRT3, SKP1, SKP2, SLAMF1, SLC10A1, SLC10A2, SLC11A1, SLC11A2, SLC12A1, SLC12A3, SLC12A6, SLC13A3, SLC17A5, SLC17A6, SLC17A7, SLC18A2, SLC18A3, SLC19A3, SLC1A1, SLC1A2, SLC1A3, SLC20A2, SLC22A3, SLC22A4, SLC22A5, SLC22A6, SLC25A11, SLC25A13, SLC25A15, SLC25A24, SLC25A3, SLC25A4, SLC25A46, SLC25A6, SLC26A1, SLC26A4, SLC27A1, SLC27A4, SLC2A10, SLC2A13, SLC2A4, SLC2A6, SLC30A1, SLC35A1, SLC35A2, SLC35A3, SLC35C1, SLC40A1, SLC4A1, SLC4A2, SLC4A4, SLC4A8, SLC51A, SLC5A5, SLC5A6, SLC5A7, SLC6A19, SLC6A2, SLC6A3, SLC6A4, SLC6A8, SLC6A9, SLC7A5, SLC9A3, SLCO1B1, SLIT1, SLIT3, SLPI, SMAD1, SMAD2, SMAD3, SMAD4, SMAD7, SMARCA2, SMARCA4, SMARCB1, SMARCC1, SMARCC2, SMC1A, SMC3, SMG1, SMN1, SMN2, SMPD1, SMPD2, SMPD3, SMPD4, SNAI2, SNAP25, SNCA, SNRPB, SNRPD1, SNRPD3, SNRPN, SNU13, SNX12, SNX9, SOAT1, SOCS1, SOCS2, SOCS3, SOD1, SOD2, SOD3, SORCS1, SORL1, SOST, SOX10, SOX17, SOX18, SOX2, SOX4, SOX5, SOX9, SP110, SPAG6, SPARC, SPG7, SPHK1, SPI1, SPINK1, SPINT2, SPP1, SPR, SPTA1, SPTB, SPTBN1, SPTLC2, SQSTM1, SRC, SRD5A1, SREBF1, SRM, SRP54, SRP72, SRSF1, SRSF2, SRSF3, SSH1, SST, ST3GAL3, STAC3, STAR, STAT1, STAT2, STAT3, STAT5A, STAT5B, STAT6, STC1, STK11, STK33, STK36, STK39, STOM, STRADB, STX1A, STXBP1, SUCLA2, SUCLG1, SUFU, SULT1A3, SULT2B1, SUMF1, SUOX, SURF1, SYK, SYNC, SYNE1, SYNGAP1, SYNJ2, SYNM, SYT1, SYT7, SYT9, TAC1, TACR1, TACR2, TACR3, TAGLN, TAOK3, TAP1, TARDBP, TBCD, TBCE, TBK1, TBL1X, TBL2, TBX1, TBX21, TBX4, TBX6, TCF20, TCF7, TCIRG1, TCN2, TCOF1, TCTN2, TECR, TEF, TEK, TEKT3, TERT, TF, TFAM, TFF3, TFPI, TFPI2, TFRC, TG, TGFA, TGFB2, TGFB3, TGFBR1, TGFBR2, TGFBR3, TGIF1, TGM1, TGM2, TH, THAP1, THBD, THBS1, THPO, THY1, TIA1, TIAL1, TICAM1, TIMM8A, TIMMDC1, TIMP1, TIMP2, TINF2, TIRAP, TJP1, TK2, TKT, TLR1, TLR10, TLR2, TLR3, TLR4, TLR5, TLR6, TLR7, TLR8, TLR9, TMCO6, TMEM106B, TMEM126B, TMEM43, TMEM67, TMPRSS13, TMPRSS2, TNC, TNF, TNFRSF10A, TNFRSF10B, TNFRSF11B, TNFRSF13B, TNFRSF1A, TNFRSF1B, TNFRSF6B, TNFRSF8, TNFSF10, TNFSF11, TNFSF13B, TNFSF4, TNNI3, TNNT1, TNNT2, TOMM20, TOMM40, TOP1, TOR1A, TOR3A, TP53, TPH1, TPI1, TPM2, TPM3, TPMT, TPO, TPP1, TPT1, TRA2B, TRAF3, TRAF6, TRAK1, TRAP1, TRAPPC9, TRDN, TREM1, TREM2, TRH, TRIM24, TRIM32, TRIM8, TRIO, TRIP4, TRIT1, TRMT10C, TRPA1, TRPM1, TRPM8, TRPV1, TRPV2, TRPV3, TRPV4, TRRAP, TSC2, TSC22D3, TSHR, TSPO, TSR2, TTF2, TTN, TTR, TUBA1A, TUBB, TUBB1, TUBB3, TUBB4A, TUFM, TUSC3, TWIST1, TWNK, TXN, TXN2, TXNRD1, TXNRD2, TYK2, TYMP, TYMS, TYR, U2AF1, UBC, UBE2A, UBE3A, UBE3B, UCHL1, UCN, UCP1, UCP2, UGCG, UGT1A1, UGT1A6, UGT1A7, UGT1A9, ULK1, UNC93B1, UPK1A, UQCRC2, UQCRFS1, UQCRQ, USP4, USP6, USP7, USP9X, VAC14, VAMP1, VAMP2, VAMP3, VANGL1, VAPB, VASP, VAV1, VAV2, VCAM1, VCAN, VCL, VCP, VDAC1, VDR, VEGFA, VEGFC, VEGFD, VHL, VIM, VIP, VKORC1, VPS13A, VPS13C, VRK1, VSX1, VWF, WAC, WARS1, WARS2, WASF2, WASHC5, WDR19, WDR35, WDR6, WFS1, WIPI1, WNK1, WNT1, WRNIP1, WT1, WWOX, XDH, XK, XYLT1, YAP1, YARS1, YARS2, YWHAB, YWHAG, ZFPM2, ZIC2, ZIC3, ZMPSTE24, ZMYM2, ZNF23, ZNF318, ZNF469, ZNF80
Column: Table2.xlsx-Sheet1-TGFB1_1
Caption: Click here for additional data file

Genes (625): ABCB1, ABCC1, ABCG2, ABHD6, ABL1, ACHE, ACLY, ACVR1, ADA, ADAM17, ADAMTS4, ADAMTS5, ADCY5, ADH1C, ADK, ADORA1, ADORA2A, ADORA2B, ADORA3, ADRA1A, ADRA1B, ADRA1D, ADRA2A, ADRA2B, ADRA2C, ADRB1, ADRB2, ADRB3, AGL, AGTR1, AHCY, AHR, AKR1A1, AKR1B1, AKR1B10, AKR1C1, AKR1C2, AKR1C3, AKR1C4, AKT1, AKT2, AKT3, ALB, ALDH2, ALK, ALOX12, ALOX15, ALOX15B, ALOX5, ALOX5AP, AMY1A, AMY2A, ANXA5, APEX1, APOB, APOH, APP, AR, ARG1, AURKA, AURKB, AVPR2, AXL, BACE1, BBOX1, BCHE, BCL2, BCL2L1, BECN1, BMP1, BRAF, C3, CA1, CA12, CA13, CA14, CA2, CA3, CA4, CA5A, CA5B, CA6, CA7, CA9, CALM1, CAMK2B, CAPN1, CAPN7, CASP3, CASP8, CASP9, CASR, CAV3, CBR1, CCKBR, CCL2, CCNA2, CCNB3, CCNE1, CCNE2, CCR3, CCR5, CCR7, CD36, CD38, CDA, CDC25A, CDC25B, CDK1, CDK2, CDK4, CDK5R1, CDK6, CDK9, CDX2, CES1, CES2, CETP, CFTR, CHEK1, CHEK2, CHRM1, CHRM2, CHRM3, CHRM4, CHRM5, CHRNA7, CHRNB2, CLK1, CMA1, CNR1, CNR2, COX4I1, COX5A, COX5B, COX6A2, COX6B1, COX6C, COX7A1, COX7B, COX7C, COX8A, CPT1A, CPT2, CRYZ, CSNK1G1, CSNK2A1, CTSD, CTSK, CTSL, CXCR1, CYP11A1, CYP11B1, CYP11B2, CYP17A1, CYP19A1, CYP1A1, CYP1A2, CYP1B1, CYP2C19, CYP2C8, CYP2C9, CYP3A4, CYP3A5, CYP51A1, DAGLA, DAO, DAPK1, DGAT1, DGKA, DHFR, DHODH, DHRS9, DNM1, DNMT3B, DNPEP, DPP4, DPP7, DPP8, DRD1, DRD2, DRD3, DRD4, DRD5, DUSP3, DUT, DYRK1A, DYRK1B, EBP, ECE1, EDNRA, EGFR, EIF2AK2, EIF4A1, ELANE, ELOVL4, EP300, EPHB4, EPHX2, ERCC5, ERN1, ESR1, ESR2, ESRRA, ESRRB, ESRRG, F12, F2, F3, FAAH, FABP1, FABP3, FABP4, FABP5, FABP6, FADS1, FADS2, FCER1A, FCER1G, FDFT1, FECH, FEN1, FFAR1, FGF1, FGF2, FGFR1, FLT1, FLT3, FNTA, FOLH1, FOS, FOXP3, FUCA1, FUCA2, FYN, G6PD, GAA, GABRB1, GANAB, GANC, GAPDH, GART, GATA1, GBA1, GBA2, GC, GCGR, GCK, GFUS, GIPR, GLA, GLB1, GLI1, GLI2, GLO1, GLP1R, GNRHR, GPR35, GPR55, GPR88, GRB2, GRK2, GRK6, GRM2, GRM5, GSK3B, GUSB, HDAC1, HDAC2, HDAC3, HDAC4, HDAC5, HDAC6, HDAC7, HDAC8, HDAC9, HEXA, HEXB, HK1, HK2, HMGB1, HMGCR, HMOX1, HNF4A, HPGDS, HPRT1, HPSE, HRAS, HRH1, HRH3, HSD11B1, HSD17B1, HSD17B14, HSD17B2, HSD17B3, HSD17B6, HSD17B8, HSD3B2, HSP90AA1, HSP90AB1, HSP90B1, HSPA5, HSPA8, HTR1A, HTR2A, HTR2C, HTR6, HTR7, IGF1R, IKBKB, IL13, IL17A, IL2, IL5, IMPDH1, IMPDH2, INSR, ITGA2B, ITGAL, ITGAV, ITGB5, ITK, JAK3, JUN, KCNA3, KCNH2, KCNH6, KCNH7, KCNK10, KCNMA1, KDM1A, KDM4C, KDM4E, KDR, KIF11, KISS1R, KIT, KLK1, KLK2, LCK, LGALS3, LGALS9, LIPC, LIPG, LRP2, LSS, LTB4R, MAN2B1, MANBA, MAOA, MAOB, MAP2K7, MAPK1, MAPK10, MAPK14, MAPK3, MAPK8, MAPK9, MAPT, MCHR1, MCL1, MDM2, MDM4, ME1, MELK, MET, MGAM, MGLL, MGMT, MIF, MLNR, MME, MMP1, MMP12, MMP13, MMP14, MMP15, MMP16, MMP2, MMP26, MMP3, MMP7, MMP8, MMP9, MPEG1, MPG, MPI, MPL, MPO, MT-CO1, MT-CO2, MT-CO3, MTOR, MTTP, MYC, MYLK, NAAA, NAALAD2, NAE1, NEK2, NEK6, NEU4, NFKB1, NMUR2, NOS2, NOX1, NOX4, NPC1L1, NPY5R, NQO1, NQO2, NR1H3, NR1H4, NR1I2, NR3C1, NSDHL, NTRK1, NTRK2, NUAK1, ODC1, OGA, OPRD1, OPRK1, OPRL1, OPRM1, P2RX3, PABPC1, PADI4, PARP1, PARP2, PAWR, PDE10A, PDE1B, PDE4A, PDE4B, PDE4C, PDE4D, PDE5A, PDE9A, PDGFRA, PDGFRB, PDK1, PDPK1, PFKFB3, PGF, PIK3CA, PIK3CB, PIK3CD, PIK3CG, PIK3R1, PIM1, PIM2, PIM3, PIN1, PKM, PKN1, PLA2G10, PLA2G1B, PLA2G2A, PLA2G2C, PLA2G4A, PLA2G4B, PLA2G5, PLAU, PLG, PLIN5, PLK1, PLSCR1, PNP, POLB, PON1, PON2, PPARA, PPARD, PPARG, PPP1CC, PPP2CA, PPP2CB, PREP, PRKCA, PRKCB, PRKCD, PRKCQ, PRKDC, PRKG1, PRL, PTGDR, PTGER1, PTGER2, PTGER3, PTGER4, PTGES, PTGFR, PTGIR, PTGS1, PTGS2, PTK2, PTPN1, PTPN11, PTPN2, PTPN22, PTPN6, PTPRS, PYGB, PYGL, PYGM, RAF1, RELA, REN, RET, RNF207, ROCK1, ROCK2, RORA, RPS6KA1, RPS6KA2, RPS6KA3, RPS6KA5, RPS6KA6, RPS6KB1, RXRA, S100P, S1PR1, S1PR3, SAE1, SCARB1, SCD, SEC14L2, SEC14L3, SEC14L4, SELE, SELL, SERPINA6, SERPINE1, SGK1, SHBG, SI, SIGMAR1, SIRT1, SLC10A2, SLC18A3, SLC1A2, SLC22A12, SLC22A6, SLC28A3, SLC29A1, SLC37A4, SLC47A1, SLC52A2, SLC5A1, SLC5A2, SLC5A4, SLC6A2, SLC6A4, SLC8A1, SLCO1B1, SLCO1B3, SMAD2, SNCA, SOAT1, SOAT2, SPHK1, SPHK2, SRC, SRD5A1, SRD5A2, SSTR1, SSTR2, SSTR3, SSTR4, SSTR5, ST6GAL1, STAR, STAT1, STAT6, STS, SUMO1, SYK, TACR2, TACR3, TAS2R31, TBXA2R, TBXAS1, TERT, TGFBR1, TGM2, THRA, THRB, TK1, TLR2, TLR4, TLR9, TNF, TNFRSF10B, TNFSF11, TNKS, TNKS2, TOP1, TOP2A, TP53, TREH, TRPM8, TRPV1, TTK, TTR, TUBB1, TYMS, TYR, TYRO3, UGCG, UGT1A1, UGT1A10, UGT1A7, UGT1A8, UGT1A9, UXS1, VCP, VEGFA, VKORC1, WEE1, WNT4, XDH, XPO1, YWHAG, ZP3
Column: Table1.xlsx-Sheet1-Target
Caption: Click here for additional data file

Paper: PMC9168533
